Gene lists read by software from the paper's tables and supplementary files (Rummagene). Names were converted to human gene symbols, whatever the organism studied; row order is not kept.

Genes (18): ALOX5AP, IFIH1, HMOX1, MX1, IL15, CSF2RA, CD28, CD86, IRF7, STAT6, CCR2, CD180, CISH, CD69, SOCS1, TNFRSF1A, SOCS3, CEBPB
Column: KGMI_17_2474151.nxml-Table_5-Gene

Genes (7): CD28, CTLA4, IL15, CEBPB, IL18, SOCS3, CASP1
Column: KGMI_17_2474151.nxml-Table_6-Gene

Genes (12): IL10, IL18, SOCS3, IL12B, LITAF, CD180, FOXG1, TNFRSF1A, LGALS3, CEBPB, CISH, CD86
Column: KGMI_17_2474151.nxml-Table_7-Gene

Genes (5): ARG2, TNFRSF1A, CD14, IL10, CCR2
Column: KGMI_17_2474151.nxml-Table_8-11

Genes (44): IFNAR2, NUMB, CCR2, SLC11A1, NLRC3, IRF2, TLR2, TGFB3, ALOX5AP, SERPINB1, IL15, TGFBR1, LDHA, SIVA1, SDCBP, ARPC4, IL18, ARG2, CSF2RA, BIRC2, LEF1, CISH, CD180, LITAF, DDX3X, SDHA, SPI1, HSP90AA1, PGK1, CEBPB, IGSF6, GATA3, HSPD1, CD28, TNFRSF1A, CD14, STAT4, TREM2, CD47, HMOX1, STAT3, STAT6, IFNGR1, IRF7
Column: KGMI_A_2474151_SM9450.docx-2-Gene

Paper: PMC11913379
